Paper: PMC11462358
Source: Rummagene, which extracts columns of genes from supplementary tables. Genes are given as human symbols even where the study used another organism, and not in the table's order.

Column: mmc1.docx-1-Genes
Genes (18): IL22, IL17A, TJP1, CLDN4, NQO1, AIF1, TXNRD1, F11R, IL6, IL10, PCNA, TXNIP, MUC1, OCLN, CLDN1, MUC2, HMOX1, DEFB1

Column: mmc1.docx-2-Antibody
Genes (5): CLDN1, PCNA, OCLN, NQO1, HMOX1
